Paper: PMC13668678
Gene lists read by software from the paper's tables and supplementary files (Rummagene). Names were converted to human gene symbols, whatever the organism studied; row order is not kept.

Column: 41586_2026_10981_MOESM13_ESM.xlsx-a-Gene
Genes (973): ZNF98 EPSTI1 B4GALT1 SGPP2 IFITM2 GRM1 SH3BP4 SRGN DAB2 CRABP1 C1QTNF1 PRDM16 RARB CLU AHNAK PTPRU OCA2 KCNB2 ITPRIP DCX SPINT2 CFAP46 TIPARP HIF3A LRP1 IGFBP4 ARHGAP10 WFDC1 LBH WDR86 TRDN H2AC6 MYO5B SLC2A9 ELN MLANA ADCY7 BICC1 DCC SLC16A1 ALKAL2 OAF IER3 FZD4 AOX1 PAX3 MYO3B TNFRSF19 MX1 SCG2 FOS LYN LMO3 EGR1 TRIB2 PPARA TMEM98 NRP2 CYP7B1 JUNB GPR37 ALDH1A2 DDX60L LRRTM4 CD40 EPB41L2 DLG1 PLEKHA2 TNS3 ZNF727 EPS8 IGFBP7 GRM8 SYNDIG1 MARCHF1 TACR1 FSTL4 MID1 BAZ1A DYNLT5 ANGPT1 DMD ZNF208 FRMD4B MYO10 TSPAN18 RAB20 SLC16A2 PMEPA1 DSCAML1 TLE2 GULP1 SERPINE1 BMP5 DGKG SAMD11 ZFP36L1 LAMB1 AMOTL1 FAXDC2 ADGRA1 ZMYND19 RGS9 ST6GALNAC3 IGFBP5 TBX15 AGT HK2 RASSF5 RAB27B CPED1 FGFR2 MRC2 ANKRD44 SORCS3 NR2F2 RADIL COBL DPYD ITPKB ITGB8 ETV1 DTX4 STARD8 NIPAL1 MAML3 KCNB1 TJP2 ATP8B4 ETV6 RBP1 DAPL1 SLC7A2 NINJ2 PLEKHB1 LGI1 FRMPD4 CKMT2 ETS1 POGLUT3 ITGB5 RNF144B SMIM36 IL15 POPDC1 RPH3A BAALC NCAM2 PLAT PRRX1 ALCAM ACKR3 NSG2 SLPI IFIT3 MFGE8 ITGA9 SMOC2 EGFL6 DUSP5 CHN1 MIDN CNTNAP3 MERTK FBLN5 HLA-E RP1 FBN2 AIPL1 CALCRL ID2 RTKN2 FSTL5 CRIM1 KLHDC8A DYRK3 ADRA1A SEC24D TAFA4 RFX8 VASH2 TMEM64 CDH23 AXL PLCL1 PRELP UNC119 ARPP21 FLI1 CMTM8 MAP3K5 FHOD3 CXCL12 SPON1 VASN SLIT2 PDGFRB RASD1 PDE1C APOL6 RREB1 CPLX4 EIF2AK3 NAV3 MAP3K8 DCN CNTFR CUX2 ABCC4 OSMR TBX18 SLC2A3 NID1 TNR AFAP1 SERPING1 SETBP1 STEAP4 PLEKHH2 CASP4 SEMA3C COCH S100A13 ST3GAL4 ADAMTSL1 KCNMB4 PLXNA2 MYO5C SMOC1 HHAT PRKX PXDC1 MT1A XYLT1 ARHGAP15 PDLIM1 GABRB2 HS6ST1 CDH11 KCNA1 NGF FOSL2 KCNJ16 MDFIC WIPF1 C1R COL15A1 MEGF10 STOM PROM1 NEK10 PAPSS2 ERG STK32B YBX3 CACNA1C RAPGEF5 TIAM1 CLDN11 KCNV2 TP53I11 FSTL1 KIF7 CNN3 NEK6 ARL4D TRIM22 WIF1 DOCK4 GLUL NFATC2 ANTXR1 MALRD1 ATOH8 IQGAP2 PLPPR4 RGS22 NRP1 EDN3 PKNOX2 CCNL1 RNF150 MEF2C CHST9 FHIP1A RPGRIP1 FGF7 CPNE4 ARL4C TACC1 SAT1 ITGB3 IL1R1 THSD7B PLD1 PID1 LIMA1 CNTNAP3B SPARC BEST1 SEL1L3 COL25A1 WWC2 APOE PPP1R16B LTBP1 FRZB HSPB8 SCUBE1 KCNT2 MN1 SAG HSPB1 CRX ABHD3 PDLIM3 LGALS3 JUN FOXO1 GNAT1 CSMD1 APOD GABRA1 GRAMD1C ST3GAL1 HIP1R VWF ALPK1 EYA2 MYL12A VAV3 PDPN PON2 CNTN5 SMAD3 PAK3 PER1 RELN ANO2 EYA4 STC1 CLIC6 HILPDA SDC4 LHFPL6 PRKCA GALNT8 HNMT CEMIP2 ITGA6 PDGFD BNC2 PITPNC1 MCAM MEDAG IER2 ROR1 KLF9 PCDH17 DSEL MGP PODXL FOXP4 BAMBI SH3PXD2B RSPO2 ST6GALNAC5 VMO1 PTPN14 FMNL2 PTPN13 PTPRB HMX1 RASGRF1 BTG2 PTK2B SP100 RHOB KIF21B DDR2 ITGBL1 TIMP1 KIAA1549 CABLES1 MAP3K20 SASH1 SOCS2 SAMD5 GAS1 SLC26A7 NTRK2 CLEC2D GHR EIF4A3 VIM PLA2G2A MT2A FNDC3B KCNH5 COL1A2 KIAA1755 PARP9 PDIA5 ADCYAP1R1 F3 ADAMTS15 SLC35F3 EPAS1 C8orf34 NR2E3 PTH2R CCDC71L VSTM4 RDH10 CNTN3 SERPINA3 FBLN1 JCAD NR4A1 SLC4A7 GRIA1 COL3A1 SYNPR FYCO1 CLMP FGF10 CHST15 MAOA ZBTB16 IFITM3 CEBPD GPR137C RARRES1 CDH13 RYR1 TSPAN8 BTG3 ADAMTS9 FHL1 SLC2A1 ARRDC2 IRX5 FKBP5 TYR ADAMTS19 RCVRN AEBP1 NOTCH2 IL33 DGKB GNG12 CCN2 FRMD6 ESRRB SEMA5A PARD3 BHMT2 ERRFI1 STK32A TXNIP LMOD1 PDZRN3 ENPP2 FMNL3 GPC6 COL16A1 KCNJ6 EHD3 RGS3 ZNF385B TGFBR2 CRYAB TWIST2 CA2 TNS1 ITGA10 TCF4 PDGFC GGT5 GADD45B SULF1 PHACTR2 ANXA1 KCNE4 TBC1D1 NR2F1 PLIN2 CCDC68 SMAD7 CTSC PLAGL1 DOCK10 DPF3 ELL2 ABTB2 ABI3BP SLC27A6 SCARA5 COL14A1 PRR16 IGFBP2 LPAR1 CA12 DAAM2 CECR2 GEM SLC12A8 MECOM RGS8 S100A6 RHOU IL4R COL4A1 SEPTIN11 COTL1 TMT1A UACA GFRA1 EFEMP1 GALNT18 TNFRSF1A C1RL MT1E RBPMS2 LGR5 PLXNC1 OTOGL SLC6A1 TRABD2B ARHGAP31 SOX4 RASSF3 TMEM196 PLCB4 ABCA4 QRFPR SYNPO PMEL CEBPB CGNL1 LCNL1 TULP1 ARHGAP26 SUGCT SPATA13 RASSF2 KANK2 NHSL1 TNFRSF1B MMP2 KCNC4 PLPP3 NFIA GPM6B SELENOP LPL TEK ARHGAP24 SAMSN1 LAMB2 ARHGAP42 SLC14A2 MAN1A1 MLPH THSD4 WWC1 DHRS3 ZNF730 GFOD1 PDE10A SYNPO2 ADM CADPS2 CREB3L2 MT1M GALNT14 SORCS2 TGFB2 FNBP1L SLC6A11 PTPRE TSHZ2 CHI3L1 ITGA4 TIMP3 HEG1 MCL1 CAB39L FOXP1 ZCCHC24 VCAN EMP1 PTMA CDHR1 PTN FLVCR2 TCF7L1 EMCN HTR4 CYBRD1 ARRDC3 PHC2 PLSCR4 NAALADL2 JAG1 COL6A2 GRM7 VCAM1 DOCK1 CNGA1 SHC4 ITGA8 SLC25A21 DRD2 PALM2AKAP2 CACNA1G EDNRA NNMT TPBG NOD1 ZFP36L2 FGF1 NECAB1 ADAM12 PLCE1 ADARB2 PNRC1 GAS7 LRRTM3 KCNMB2 ID1 TGFBI PKDCC DKK2 KCNIP1 PRRX2 STK39 TMOD1 USP53 FAM20A SLCO1C1 CYP1B1 ESR1 FMOD ABCA1 PITPNM3 ENG ENPEP LGALS3BP SFT2D2 PLXNA4 PTPRK GRAMD2B PDE6G PPARGC1A DUSP1 B3GNT2 PDGFRA ELL SNX29 HMOX1 TMEFF2 MYOM1 ECE1 ADGRA2 SIX3 EXT1 TNFAIP8 TGM2 ATP1B2 FLRT2 KCNMB1 GRID2 SLC47A1 PDE7B SNED1 COBLL1 ROR2 CCL26 MAP7D3 MET WWTR1 LITAF GLIS3 COL1A1 USP2 SORBS2 EDNRB COL5A2 NET1 PLEKHA7 CNGB1 WLS TEAD1 PXN IGFBP6 CHRNA2 MPP4 AK5 PARP14 NID2 TGFBR3 NFKBIA ADH1B ECHDC1 TSKU TAFA2 FGF13 EHD4 LXN CNKSR3 FRMPD2 LEPR CRISPLD2 FLNA ROM1 PPP1R17 TAGLN GNAL SPP1 SEMA5B OTULINL SAA1 PIEZO2 MYOF IL1RAP CTBP2 IFITM10 NPY1R TYRP1 SH3BP5 ATP6V0D2 BCHE SLC7A8 TP53BP2 SH3RF3 RGCC NXN COL11A1 GLI2 FAM135B CDH8 GALNT10 RBMS3 STYK1 IER5L SDC2 EGFLAM TMBIM1 ZNF423 ANGPTL4 ABCB5 GSN NEDD4 ADAMTS3 NUPR1 OTX2 RUNX1 SEMA7A TUBB6 RASGRF2 IRAK3 TMEM132B CASZ1 TPD52L1 EFNA5 GLI3 LDB2 DNAH7 DISC1 GMDS FILIP1 NDNF CPXM2 ZHX2 RYR3 GNA14 TNS2 HTRA1 NFIX CPAMD8 GRM5 COL21A1 CDC14B RGR KLF10 BOC ZFAND5 PDE6A FGF2 DPYSL3 FLT1 PI16 C3 DENND2A C5 DNAH11 PPFIBP2 SERPINF1 TPM2 CTH CCN1 CD44 CTNNA3 AFAP1L1 PRPH2 IMPG1 IFI44 PTPRJ DENND2B YAP1 PRTG BCL2L11 DDIT4 DDX60 ELF1 CHSY3 SYTL3 GPX3 COL5A1 ERBB4 WFDC2 PPP2R1B UGCG MAN2A1 SIPA1L3 SERPINH1 CMYA5 FOXP2 PTPRM PROX1 LDLRAD3 CARMIL1 DCDC2C H1-2 LHFPL2 CPNE8 GPR160 NR4A2 XAF1 FAM162B EYA1 RHO DLEU7 PTPRT FAM107A TENM3 RPE65 RLBP1 MEST CFH HSPG2 NCKAP5 FGFR1 TF NRL CREG2 ANKRD30BL KCTD12 PHLDB2 ATP10B FAT1 PTGDS COL8A1 CTBS C1S CD9 DAP TMEM164 FAM107B SMAD6 MGST1 PRR5L SERINC5 AMOTL2 COL4A2 CCND2 CDCA2 VWDE FAM161A FABP6 PROS1 ACTN1 BAIAP2 LAMA2 SLC9A2 ZFP36 ZNF608 NHSL3 PRSS23 LMCD1 ID3 NAMPT SLC1A3 RIPOR3 ZNF331 WHRN BMPR1B HES1 CDC14A RSPO3 COLEC12 ITGA1 TENT5A S100A11 RND3 ANKRD33B DAPK1 TMEM132D SPHKAP CP NT5E COL8A2 ITGAV PRICKLE2 PPEF2 LTBP2 PDK4 GNGT1 ABCA8 ACADL TCF7L2 SH3KBP1 IRX3 SLC6A6 GSE1 NR4A3 PGM2 CACNA2D4 TMCO4 FOXC1 KCNG1 STK10 PDZRN4 ZFPM2 NFIB ABTB3 COL23A1 ADAMTSL3 ITPR1 RGS16 DOCK8 EEPD1 ETS2 VIT IFI16 KLF2 TRPM1 F13A1 SHROOM3 HEPH THBS1 IFI44L L3MBTL4 LRIG1 SPRED2 ZC3HAV1 ANTXR2 PDZD2 CDC42EP4 CHMP1B NHSL2 CHST11 NDRG1 GRK5 CD226 S1PR3 MXRA8 NABP1 WBP1L PLAC9 TOB1 PITX2

Column: 41586_2026_10981_MOESM13_ESM.xlsx-b-Gene
Genes (174): ABCC9 POU4F1 GNG4 SIX6 PCDH11X CA10 GPR12 TOX CFAP61 ELFN1 TEC SLC35F4 EOMES UST AHNAK2 OPN4 GPR149 ARHGAP18 KIRREL3 MSTN S100A10 CPA6 PRPH KCNH8 KANK4 TXK MCTP1 IGF2BP2 TC2N ARAP2 OPRM1 PLCH2 CPM SCN7A RPS10-NUDT3 SYNE2 ZDHHC19 DEPTOR SORCS1 RAB31 FADS3 HPGD CALB1 SAMD3 PSD3 KCNJ3 GRIN2C ESR2 HS6ST3 CGN SULF2 MARCHF11 TFAP2D PEX5L GABRG3 CLMN EPHA7 PGCKA1 KCTD19 TBR1 CNTNAP5 PIK3CD GALNT16 PCSK2 NDST4 SLC19A3 HR GRIA4 PCSK6 CATSPERB HECW1 UNC13C B3GLCT PCDH19 DAPK2 SV2B RASGRP2 PERM1 LRRC36 TENM1 RELL1 C14orf39 TMEM74 NWD2 TEX15 AJAP1 SERPINE2 SPATC1 DUSP10 KCNAB3 ADRB1 LCORL AHRR SEMA6D TAFA5 COL12A1 CALB2 ACTN2 OPCML C6orf132 SPTA1 ISL1 DLGAP1 RPS10 CELF5 GLIS1 CCER2 LECT2 LRATD1 ALK ARHGEF28 SEMA3D ABO GALNTL6 CACNG2 LCA5 ENTREP2 GPR63 VWC2 RBFOX1 PFKL OVCH1 PDE4B SOX5 GPR153 CHST2 GABRR3 PRKG2 ZBTB7C BMP3 TPPP3 MEIS2 ITIH2 SLITRK5 TRIM71 NPAS2 CHL1 GDPD5 LHFPL3 NTRK3 ST8SIA2 SLC5A8 TRPC7 CSDC2 SOX6 ZPBP TBX20 DENND3 IL1RAPL2 NRG1 MAP3K14 HS3ST2 SLC4A4 GLRA2 PPP1R1C LRRC8C APBA1 HRH3 IQCJ-SCHIP1 TMEM200A DRC11 SATB2 LMO2 SLC17A8 SUSD4 PTH1R LRRC63 GRIN2B MGAT4C TESC GJC1 NATD1 PTPN3 RTN4RL2

Column: 41586_2026_10981_MOESM13_ESM.xlsx-c-Gene
Genes (738): VWF ALCAM PTPRB H3-3B DLG1 SERINC5 PDGFC ASAP3 TP53BP2 HEG1 SBNO2 TIAM1 NUAK1 MXRA8 EIF4A3 RREB1 SLC8B1 DHRS3 TLE2 LATS2 TMEM45A THSD7B PTBP1 DYRK3 SLC39A14 CTBS CA12 KANK2 FOSL2 SLC7A2 CDC14A NDRG1 ZEB2 FLNA RIPOR3 PPP1R15A HES1 MAP3K8 MCAM ANXA1 NFATC2 COL16A1 LPL AXL CHIC2 MYADM ZCCHC24 TIMP1 ITGBL1 ARL4D CDC42EP3 PTPN13 EGFR FAM114A1 PTK2B STK3 SLC19A2 LTBP3 MLANA NFKBIZ LRIG3 RSPO3 ANKRD33B ERBB4 VSTM4 HELLS ALPK1 PIEZO2 SIRAL2 KLF6 MYOF DRAM1 STAT6 PDIA4 SERPINE1 GAS7 ARHGAP42 CEBPB DMD FHL1 MFGE8 FMO4 HMOX1 AFAP1 CYP27A1 CYBRD1 VCAN SHB BHLHE40 IL33 ITPKB VASN ELN TNFRSF1B PLAC9 PTPN14 LDB2 GLT8D2 TNFRSF1A LMCD1 BHMT2 TGFBI GLIS3 RAB8B ACTA2 CBFB TSKU PLEKHH2 TRAM2 ADAMTS2 EMP1 HSPB1 PKNOX2 SLFN5 NTN1 ZFP36L1 SP110 YAP1 LYN TIPARP GNG12 HAAO EDNRA UST OCA2 ADGRA2 A2M RXRA SFT2D2 CDH23 NID2 CYP4X1 FGFR1 CCNL1 IL1R1 AHNAK EYA2 CDKN1C TOP1 RDH10 TNS2 RGS16 ACSL4 PLPP3 ABI3BP CPXM2 RGL3 CEMIP BCL3 CRYAB WIPF1 FBN2 GLI2 PAX3 MID1 NECTIN3 MAML2 XAF1 PRRX2 CD82 STK39 ACKR3 C1orf54 WWC2 ID3 LRP10 STXBP6 NLRC5 ACTN1 ARSB HSPA1B RGS22 SAMD11 ST3GAL1 IGFBP6 ABCA1 SERPINA3 TIMP3 LRP1 NPAS2 FOSB TP53INP1 FOXP2 CGNL1 ANO6 TUBB6 RNF144B CLEC2D TEK GALNT14 CHL1 GSN BMPER TYR GLI3 ALDH1A2 SHC1 ADAMTSL1 PRR5L MAFF ARSJ PRRX1 OSMR RFX2 TESK2 ATP2B4 ZNF536 SELENOP IL6ST MOCS1 SAT1 KCNT2 MRC2 COLEC12 MAML3 CCN2 VMP1 KCNE4 PTPRU TNS1 CYTH1 PPP2R1B NOTCH2 JAK3 ANTXR1 MDFIC KCTD12 ARHGEF3 EMCN DOCK1 NR3C1 ETS2 KIAA1755 ENPP2 HNMT LRMDA EHD4 PLEKHA2 GAS1 SORBS3 DENND2C B2M CACHD1 C1RL EGFL7 TSPAN14 BARD1 KIAA1671 TPRG1 KLF10 LAMB2 NRP1 VRK2 SP140L PPFIBP1 ABCB5 ANTXR2 DIO2 CREB3L2 HK2 NABP1 ZC3HAV1 IRF1 B4GALT1 PTPRG GEM ZFP36L2 COL5A1 PDLIM2 SSH1 TMTC1 CCN1 EYA4 IFI16 POLR2A TRIB1 MCL1 MYO10 AVPI1 C8orf34 TRIM22 SUCLG2 STAT3 COL4A1 AMOTL2 SP100 IER3 SAMD4A PTPRK SNED1 PER1 IL1RAP ID4 SLC7A8 CD58 NFIA ZFP36 SLC14A2 DUSP1 RASSF5 AR SLC16A2 PTPRM SIAH1 GULP1 ENG SH3GL1 CNOT12 HIP1 FOS SLC26A4 C1S ITGB3 TENT5A MYH9 SERPINH1 TYRP1 VMO1 SLC35D2 UGCG STOM ARPC1B C5 PHLDB2 SCUBE1 ZFPM2 PLCE1 ARHGAP6 NEK10 CFH PTMA PDLIM3 PLSCR1 BAMBI SKIL PMEL FAM89A DDX60 FLRT2 EPS8 PODXL RND3 FGF2 GAB1 COL14A1 CPED1 CABLES1 DAB2IP DPYD IL15 FILIP1 CNTNAP3 COL12A1 LITAF SNTB2 MYL12A TBC1D16 JUNB TCF7L2 SOX4 MBNL1 LEPR FBXL7 FOXP1 ARHGAP20 ELL2 PXDC1 ATP13A3 CTDSP2 AKAP13 FN1 ANGPT1 BICC1 EPSTI1 SPARC ADCY2 CRIM1 ZHX2 ARRDC2 GADD45B DENND2B TBC1D1 KCNMB2 MYO15B PMP22 TMBIM1 SMAD7 FLI1 PLXNA2 KCNQ5 ANXA2 FBN1 MT1A MYO1B ANXA11 RARB DTWD1 RASD1 RARRES1 CLMP MIDEAS MYO1E ATF3 RAI14 STEAP4 TGFBR3 GOLPH3 JUND WDR86 CDH20 PON2 DCDC2C PDZRN3 RHOB ACSS1 SEMA5A SUSD6 ITGA1 BNC2 CP NOD1 ICAM1 COL3A1 PXN NPR3 EIF2AK3 FAXDC2 SMC4 ABTB2 CTNNA1 SLC4A7 ARHGAP28 DAB2 HSPG2 LMOD1 ERBIN PRELP RUNX1 SLC7A5 TAGLN LIMS2 MET NFIL3 TRABD2B TRDN COL15A1 L3MBTL4 DDR2 DNAJC1 KLF9 TMEM64 STON2 SDC4 DDX3X FMNL3 ENPEP SVEP1 MSN S100A6 HSP90B1 LDLRAD3 PLXNC1 CLIC5 COTL1 RRBP1 JCAD FMNL2 H2AC6 PRKCH SSBP4 PKDCC FAM20A GRK5 RASSF3 NR2F1 MAGT1 USP36 TPD52L1 ITGB5 USP2 SLC22A5 S100A13 PFKFB3 ARHGAP10 CARMIL1 BAIAP2 GJC1 CALR THSD4 TMEM123 TNS3 FOXO1 NAMPT PIWIL2 OAF LONRF3 MYO5B FGF7 DAP SHQ1 GPR176 MMP2 LPAR1 IFI6 BCL6 ADAMTS3 FZD4 EML4 RBMS2 IFI27 MYLK4 CTNNB1 RAB1A FHL2 FRMD4B COL8A2 CTNND1 PRDM16 CAMK2D CRIP2 ARHGAP31 SPATA1 CALCRL ELK3 NHSL2 GALM IER2 NFIX TPM2 RFTN1 LAPTM4A TSHZ3 GLDN TTC23 SASH1 EEPD1 COL6A2 NECTIN2 SEPTIN9 MKNK2 ST3GAL4 CNTNAP3B TSC22D4 ERRFI1 BMPR1B FRMD6 GMDS CADPS2 MAP7D3 SMAD6 NAALADL2 RBMS3 FLT1 SMAD3 NINJ1 LGR5 SQSTM1 IGFBP7 ADAMTSL3 EYA1 DDX21 IL4R SH3PXD2B PRKD3 TCF4 TGFBR2 GNB4 GRAMD2B ARHGEF26 TMT1A SEC14L1 IRAK3 BAZ1A HLA-E COL21A1 GUCY1A1 NET1 RGS20 NR1D1 PLSCR4 LMO2 CCDC68 STK24 C2CD2 JAG1 SERPING1 ESR1 TTC28 SLIT3 DOCK5 DAPK1 ITPKC CRISPLD2 DDX60L DAAM2 ATP10D STEAP2 RSPO2 PDPN CASP4 DDB2 CPNE8 PARP14 CDC42EP4 SETBP1 FGF10 PDLIM5 SULF1 IFI44L SGCD COL5A2 YBX3 CHST11 CTSC GOLIM4 TNXB WWTR1 GNA14 NR4A3 APBB2 SEC24D SPSB1 CLIC4 NEK6 FHIP1A LTBP4 CAVIN1 PITPNC1 IFI44 ADAMTS6 DOCK6 SH3RF3 NR4A2 EDNRB C1QTNF1 NFIB CD44 MIDN NDNF APOL6 PLAT FBLN1 BOC CHEK2 PDGFD ECE1 ITGA10 NDE1 TGFB2 LTBP2 WWOX PAPSS2 KLF2 ERG SLC2A1 CCDC71L NEDD4 ADAMTS9 SDC2 LGALS3 RHOU PTN AFAP1L1 KIRREL1 PARP9 HSPA1A ARHGEF10 TSPAN4 IER5L HSPA5 FAM107B TNFAIP8 CFLAR DKK2 FAT4 POR RIPK2 FSTL1 HERC6 XBP1 EGFLAM EGR1 C11orf96 MECOM WLS CYP4Z1 PDGFRB ADM REV3L SLC12A7 ELL CNN3 HERPUD1 TMOD1 NECAB1 EPB41L2 RGS5 ETS1 ROR1 MLLT1 FOXP4 PTP4A2 SLC6A6 STARD8 TEX14 NGF PARD3 COL24A1 CCND2 UACA LIMA1 AGT NFKBIA FAM162B FBXO32 PDE7B TPCN1 NIBAN1 EPAS1 FNDC3B BCL2L1 PRXL2C KITLG JUN ITPRIP PRTG TNFAIP2 LRIG1 NIBAN2 LHFPL2 BTG3 CDH11 EXT1 ROR2 ETF1 SLC25A33 ID2 IRF2BPL

Column: 41586_2026_10981_MOESM13_ESM.xlsx-e-Gene
Genes (25): DCN GRIA1 SERPINE1 CALB1 FGF1 CADPS2 ID3 BMP5 CCND2 DHRS3 MT-ND3 MT-ND4 SCG2 CHST9 NFIX SCUBE1 MT-ND4L FGF13 MT-ATP8 CD9 CACNA1E KIAA1755 JUN TP53I11 GULP1

Column: 41586_2026_10981_MOESM14_ESM.xlsx-h-Gene
Genes (8): FOS EGR1 TGFBR2 IL4R BNC2 NGF COL25A1 IL33

Column: 41586_2026_10981_MOESM14_ESM.xlsx-i-Gene
Genes (6): NPB GRIN2B EFNA2 CACNA1E NDST4 CPNE7
